Paper: PMC12254212
Gene lists read by software from the paper's tables and supplementary files (Rummagene). Names were converted to human gene symbols, whatever the organism studied; row order is not kept.

Column: 42003_2025_Article_8449.nxml-Table_1-Target
Genes (8): FKBP5, GRHL2, MSI1, SALL2, TBP, TMPRSS2, TRIM33, ZBTB16

Column: 42003_2025_8449_MOESM4_ESM.xlsx-Sheet1-Proteins_in_the_AR_core
Genes (119): ACTL6A, ACTR8, ADNP, AR, ARID1A, ARID1B, ATN1, BCL7A, BCL7C, BCOR, BLM, BRD4, CASZ1, CCNK, CHD4, CHD8, CNOT2, CREBBP, CTBP1, CUX1, DERPC, DNTTIP1, DPF1, DPF2, ECT2, EP300, EP400, ETV3, EYA3, FANCI, FOXA1, FOXJ3, FOXK1, GATA2, GATA6, GATAD2A, GATAD2B, GRHL2, GTF2B, GTF2E2, HCFC1, HDAC1, HLTF, HMG20B, HOXB13, INTS10, IRF2BP1, IRF2BPL, KAT7, KDM1A, KDM6A, KLF4, KMT2D, LDB1, MAU2, MBD2, MCMBP, MED23, MEX3D, MIDEAS, MORC4, MTA1, NACC1, NCOA1, NCOA2, NCOA3, NELFE, NFIA, NFIC, NFIX, NKX3-1, NOSIP, OGT, PAX1, PAXIP1, PHF10, PITX1, POLD2, PPIL2, PTOV1, QRICH1, RAD54L2, RAI1, RPA3, RPRD2, RXRA, SALL2, SIN3A, SKI, SMARCA2, SMARCA4, SMARCB1, SMARCC1, SMARCC2, SMARCD1, SMARCD2, SMARCE1, SPDEF, SS18, SSBP3, STAG2, SUGP2, SUMO2, TAF9B, TBL1X, TCF20, TLE1, TLE3, TLE4, TLE5, TRERF1, TRIM24, TRIM33, WDR5, WIZ, XPO5, YY1, ZNF217, ZNF362

Column: 42003_2025_8449_MOESM5_ESM.xlsx-Overlap_of_AR_interactomes-Proteins
Genes (381): ACTL6A, ACTR8, ADAR, ADNP, AHDC1, ANKRD18A, ANKRD18B, ANLN, APEX1, AR, ARID1A, ARID1B, ARID2, ARID3B, ARID5B, ARNT, ASH2L, ATF2, ATN1, ATXN1, ATXN1L, BAP1, BCL6, BCL7A, BCL7C, BCL9, BCL9L, BCOR, BLM, BPTF, BRD1, BRD4, BRD8, BRMS1, CASZ1, CCAR1, CCNK, CCNT1, CDC73, CDCA2, CDK8, CHAMP1, CHD4, CHD5, CHD7, CHD8, CHERP, CIC, CKB, CLP1, CNOT2, CPNE3, CPSF6, CREBBP, CTBP1, CUX1, DCAF7, DDX1, DDX23, DDX42, DDX46, DDX5, DEK, DERPC, DHX15, DMAP1, DNTTIP1, DPF1, DPF2, ECT2, ELAVL1, ELF2, EMSY, EP300, EP400, ETV3, EYA3, FANCI, FBRS, FEN1, FKBP4, FOSL2, FOXA1, FOXJ3, FOXK1, FOXP1, FOXP4, FUBP3, GATA2, GATA6, GATAD1, GATAD2A, GATAD2B, GNL3, GPS2, GRHL1, GRHL2, GSE1, GTF2B, GTF2E2, GTF2I, H1-4, H2AC1, H2AC11, H2AC12, H2AC14, H2AC18, H2AC20, H2AC21, H2AC25, H2AC4, H2AC6, H2AC7, H2AJ, H2AX, H2AZ2, H3-3A, H3-4, H3-5, H3C1, H3C15, HCFC1, HDAC1, HDAC2, HDAC3, HDGFL3, HDIP1, HEXIM1, HIVEP1, HLTF, HMG20B, HMGB1, HMGB2, HMGN2, HNRNPA0, HNRNPA1, HNRNPAB, HNRNPH3, HNRNPL, HNRNPM, HNRNPUL1, HOXB13, HP1BP3, ING1, INTS10, IRF2BP1, IRF2BP2, IRF2BPL, JMJD1C, JUN, KANSL3, KAT7, KDM1A, KDM2B, KDM3B, KDM6A, KIF4A, KIFC1, KLF4, KLF5, KMT2A, KMT2D, KNL1, LDB1, LENG8, LIN54, LIN9, LMNA, MAML1, MAU2, MBD2, MBNL1, MCM3, MCM7, MCMBP, MED1, MED12, MED13, MED13L, MED14, MED15, MED17, MED18, MED22, MED23, MED4, MED6, MED8, MEF2A, MEF2D, MEN1, MEPCE, MEX3D, MGA, MIDEAS, MIF, MORC4, MRE11, MTA1, NACC1, NCOA1, NCOA2, NCOA3, NCOA6, NCOR1, NCOR2, NDRG1, NELFA, NELFE, NFIA, NFIB, NFIC, NFIX, NFRKB, NIPBL, NKX3-1, NONO, NOSIP, NR2C2, NSUN2, NUMA1, OGT, PARP1, PAX1, PAXIP1, PBRM1, PCBP1, PCF11, PCGF1, PDS5A, PDS5B, PGK1, PGK2, PHF10, PHF12, PHF21A, PHF3, PHIP, PITX1, PLRG1, POLD2, POLH, POLR2B, PPIA, PPIL2, PRKDC, PRPF19, PRPF3, PRPF6, PRPF8, PRR12, PRRC2B, PSMD5, PSPC1, PTBP1, PTCD3, PTOV1, PUF60, PYGO2, QRICH1, QSER1, RAD50, RAD54L2, RAI1, RAVER1, RBM10, RBM12, RBM14, RBM17, RBM26, RBM27, RBM33, RCOR1, RCOR3, REPIN1, RERE, RFX5, RNF20, RNF40, RPA1, RPA3, RPRD2, RXRA, SALL2, SAP130, SCML2, SF3B2, SF3B3, SGF29, SIM2, SIN3A, SIN3B, SKI, SKIL, SLC12A3, SMARCA2, SMARCA4, SMARCB1, SMARCC1, SMARCC2, SMARCD1, SMARCD2, SMARCE1, SMC1A, SMC3, SMCHD1, SNRNP200, SNW1, SPDEF, SRRT, SRSF1, SS18, SSB, SSBP2, SSBP3, STAG2, STAT3, STIP1, SUGP2, SUMO1, SUMO2, SUMO3, SUMO4, SUPT16H, TAF9B, TARDBP, TBL1X, TBL1XR1, TCF20, TEAD3, TET2, THRAP3, TLE1, TLE3, TLE4, TLE5, TMPO, TNPO1, TNRC18, TOP1, TOP2B, TPX2, TRERF1, TRIM24, TRIM28, TRIM33, TRPS1, U2AF2, U2SURP, UBN2, UBTF, UHRF2, USP34, USP7, VAMP5, WAC, WDR5, WIZ, XPO5, XRCC5, XRCC6, XRN2, YAP1, YLPM1, YY1, ZBTB21, ZBTB33, ZBTB9, ZC3H4, ZFR, ZHX3, ZMYND8, ZNF148, ZNF217, ZNF281, ZNF362, ZNF512B, ZNF608, ZNF609, ZNF652, ZSCAN21

Column: 42003_2025_8449_MOESM6_ESM.xlsx-Sheet1-Genes_downregulated_by_TRIM33_loss_and_upregulated_by_R1881_treatment
Genes (101): ABCC4, ADAMTS1, AFF3, AKAP12, ALPK2, BHLHA15, BMPR1B, CAMKK2, CARTPT, CCDC141, CDYL2, CENPN, CHRNA2, CHST2, CRISPLD2, CSGALNACT1, CTNNA2, DLG2, DNAJB9, DOCK8, DSC1, DSC3, EAF2, ELL2, ELOVL7, ERRFI1, F5, FAM110B, FKBP5, FZD5, GPR158, GRHL2, GRPR, HERC3, HPGD, HS3ST1, IGF1R, IRS1, IRS2, KCNG3, KCNN2, KLF5, L3MBTL3, LAMA1, LCP1, LOC124904411, LPAR3, LRCH1, LRIG1, MAF, MAK, MEF2C, MICAL1, NAT1, NCAPD3, NDRG1, NKX3-1, NKX3-2, NPPC, NR4A1, ORM1, ORM2, OTULINL, PDE3A, PGC, PHLDB2, PIK3AP1, PLK2, PLPP1, PMEPA1, PRDM1, PWWP3B, RBM20, RHOU, RUNX1, SDR9C7, SGK1, SLC16A6, SLC26A3, SLC2A3, SLC38A4, SLC41A1, SLC45A3, SNAI2, SOCS2, SP9, SPOCK1, SPSB1, SPTB, STEAP4, TBX15, THSD7A, TIPARP, TMCC3, TMEM100, TMEM121B, TMPRSS2, TNFAIP8, TRIB2, TRPM8, TTN
